Gene lists read by software from the paper's tables and supplementary files (Rummagene). Names were converted to human gene symbols, whatever the organism studied; row order is not kept.

Genes (11): MEF2C, CD2AP, INPP5D, CR1, SORL1, PTK2B, CELF1, NME8, ZCWPW1, FERMT2, CASS4
Column: supp_1.2.e15_Tables_e-1_-_e-27.xls-Table_e-2-Locus
Caption: Data Supplement

Genes (34): CSTF1, CASS4, RIN3, SLC24A4, PTK2B, FERMT2, TRIM35, TSC22D4, NYAP1, C1QTNF4, ZCWPW1, PPP1R35, MTCH2, ATG16L1, RAPSN, NDUFS3, STMN4, CD2AP, MEF2C, INPP5D, SORL1, CELF1, FAM209A, PILRA, KBTBD4, RTF2, HLA-DQA1, MIMS2, PILRB, MEPCE, CR1, PMS2, HLA-DRB1, AURKA
Column: supp_1.2.e15_Tables_e-1_-_e-27.xls-Table_e-2-Gene
Caption: Data Supplement

Genes (13): FERMT2, CASS4, CELF1, MEF2C, SORL1, PTK2B, INPP5D, RIN3, ZCWPW1, SLC24A4, HLA-DRB1, CR1, EPHA1
Column: supp_1.2.e15_Tables_e-1_-_e-27.xls-Table_e-3-Candidate_Gene
Caption: Data Supplement

Genes (5): ZCWPW1, HLA-DRB1, PILRB, CR1, MEF2C
Column: supp_1.2.e15_Tables_e-1_-_e-27.xls-Table_e-26-Gene
Caption: Data Supplement

Genes (6): CR1, HLA-DRB1, PILRB, ZCWPW1, SLC24A4, MEF2C
Column: supp_1.2.e15_Tables_e-1_-_e-27.xls-Table_e-27-Symbol
Caption: Data Supplement

Paper: PMC4807909
